Gene lists read by software from the paper's tables and supplementary files (Rummagene). Names were converted to human gene symbols, whatever the organism studied; row order is not kept.

Genes (10): CCL2, TNFSF10, VEGFA, IL6, IL9, IL10, IL1RN, IL18, HGF, CXCL9
Column: 12026_2015_Article_8709.nxml--Unnamed_0
Caption: show the mediators found to be correlated when analysing all subjects together, and Table **3**  Spearman’s correlation coefficient (ρ) and p value for significant correlations between % change in pain NRS and % change in systemic mediator levels by diagnosis (DH cohort, Other Dx cohort)Spearman’s coefficient (ρ)GM-CSFHGFIFN-α2IL-1βIL-1raIL-2RαIL-6IL-9IL-10IL-12IL-12p40IL-18MCP-1MIGSCFSCGF-βTRAILVEGF

Paper: PMC4689741
